Source: Rummagene, which extracts columns of genes from supplementary tables. Genes are given as human symbols even where the study used another organism, and not in the table's order.

Genes (868): ABCC1, ABT1, ACADSB, ACIN1, ACTL6A, ADD3, ADO, AEBP2, AGFG1, AGO1, AGO2, AHCYL1, AKR1B10, AKR1C8, ALDH1A3, ALDH1B1, AMOTL1, ANKRD17, ANKRD29, ANKRD40, ANKRD40CL, ANLN, ANXA5, AP1AR, AP3S2, APBB2, APC, APP, APPBP2, ARAF, ARC, ARF6, ARHGAP11A, ARHGAP5, ARHGEF10, ARID1B, ARID4B, ARL8B, ARPC1A, ASAP2, ATF6, ATF7IP, ATF7IP2, ATG10, ATG14, ATL1, ATL2, ATM, ATN1, ATP11C, ATP6V1A, ATP6V1C2, ATP7A, ATXN1, ATXN7L1, AUH, AVIL, BACE1, BAZ2A, BCCIP, BCL11A, BCL2, BCL2L11, BCL2L2, BCL6, BDNF, BICC1, BICRAL, BIK, BNIP2, BPTF, BRCA1, BRD1, BTF3L4, BTG3, C11orf58, C1orf115, C1orf56, C3orf38, C5orf22, C5orf24, C6orf120, C9orf40, CA12, CA13, CAD, CALM3, CALML5, CALU, CAMK1D, CAMTA1, CAPRIN2, CAPZA1, CARD19, CASP8AP2, CAV2, CBFA2T2, CBFB, CBX6, CBX7, CCL19, CCN1, CCN2, CCND1, CCNDBP1, CCNE1, CCNE2, CCNF, CCNG1, CCNL1, CCNY, CCSAP, CCSER2, CD164, CD34, CD46, CDC14A, CDC25A, CDC50A, CDH1, CDH3, CDK17, CDK6, CDKN1A, CDKN2A, CDKN2D, CDX2, CEBPA, CEBPB, CENPL, CEP97, CERS2, CERS4, CFH, CFL2, CGGBP1, CHAMP1, CHD9, CHEK1, CHMP2B, CHRD, CHSY1, CHTF8, CISH, CIT, CKAP5, CLDN12, CMTM2, CNBP, CNIH4, CNN2, CNOT4, CNOT6, COL12A1, COL9A1, COLEC12, COLGALT1, COMP, COPS7B, COX8A, CPEB3, CPEB4, CREB1, CREBL2, CREBRF, CREBZF, CRIM1, CSDE1, CSNK1E, CSNK1G1, CSNK1G2, CSRNP3, CTDSPL, CTNND1, CUEDC1, CUL4A, CXCL8, CXXC5, CYP39A1, DAAM2, DBNDD2, DCAF12, DCAF7, DCBLD1, DCC, DCP1A, DCP2, DCUN1D3, DCX, DDIAS, DDIT3, DDIT4, DDX5, DICER1, DLG3, DMXL1, DNAJA2, DNAJC14, DNMT1, DNPEP, DPP8, DR1, DROSHA, DSP, DUSP1, DYRK1A, E2F1, E2F3, E2F7, EAF1, EEF2K, EFCAB14, EFNA1, EIF4G2, ELAVL1, ELAVL2, ELF3, ELMOD2, ELOVL4, ELSPBP1, EMSY, EN2, ENC1, EOGT, EP300, EPHA3, EPHA7, EPHB2, ERBB2, ERBIN, ESCO2, ESR1, ETS1, EYA4, EZR, F11R, F2, F2R, F3, FABP7, FAF2, FAIM, FAM117A, FAM120C, FAM221A, FAM53C, FAR1, FBN2, FBXL3, FBXL5, FCHO2, FEM1C, FERMT1, FGF8, FLNB, FMR1, FNBP1, FOXF2, FOXG1, FOXJ2, FOXO1, FOXP1, FOXP2, FOXP4, FRMD4B, FRS2, FSTL1, FSTL3, FUBP3, FUT1, FUT4, FYCO1, FZR1, G3BP1, GABPA, GALNT3, GFAP, GFOD1, GHRHR, GIGYF1, GIP, GIT1, GIT2, GLO1, GNAS, GNAT2, GOLM2, GPATCH2, GPATCH8, GPBP1L1, GPR137B, GRB2, GRIA1, GRIN2A, GRIN2B, GRIPAP1, GRN, GSX2, GXYLT1, GYPE, H2AC13, H2BC5, H4C1, H4C8, HAUS8, HDAC9, HDGFL3, HES1, HGF, HGFAC, HIF1A, HIPK1, HLA-A, HLA-DMB, HMGCS1, HMGXB4, HMOX1, HNRNPA2B1, HNRNPAB, HNRNPR, HOXA9, HOXC12, HOXC8, HSF2, HSPA14, HTR3A, ICMT, ID4, IDS, IFIT5, IFNG, IFT25, IGF1R, IGF2R, IGFALS, IL1B, IL23A, ILRUN, IPO7, IREB2, IRF2, IRF2BP2, ITGB1, JAK1, JAZF1, JPT2, JUN, KATNAL1, KBTBD6, KCNJ15, KCNJ2, KCTD10, KCTD12, KDM2A, KDM3B, KHDC4, KIF1B, KIF23, KIF2C, KIF5A, KIF5B, KIT, KLF4, KLF5, KLF9, KLHL11, KLHL15, KLHL9, KLRK1, KPNA2, KPNA3, KPNA6, KRAS, KRIT1, LACTB2, LAMC1, LAMTOR1, LANCL1, LARP1, LARP6, LASP1, LDHB, LDLRAP1, LEMD3, LETM1, LHFPL6, LIMA1, LIN28A, LIN28B, LIN7C, LMNA, LMNB2, LPXN, LRIG3, LRP1, LRP12, LRP8, LRRTM1, LSM14B, LTN1, MAGEA2B, MAGT1, MAN1C1, MAP1B, MAP2K1, MAP3K1, MAP3K3, MAP7, MAP7D1, MAPK1, MAPK3, MAPRE3, MARCKS, MAZ, MBNL1, MCC, MCM2, MDM4, MECP2, MEF2D, MEIS2, MET, METAP1, METTL14, MEX3B, MICU2, MID1, MIDN, MIER1, MIGA1, MMD, MMP13, MMP9, MN1, MOB4, MORF4L1, MPI, MRFAP1, MRPL27, MSMO1, MTMR4, MTMR6, MTOR, MTPN, MTX3, MXI1, MYC, MYD88, MYF6, MYH9, MYLK, MYNN, MYO10, MYO1C, NAA15, NAA16, NAA30, NABP1, NAGK, NAV1, NBEA, NBEAL1, NCOA3, NCOA6, NCOA7, NCOR2, NDEL1, NDFIP1, NECAP1, NEDD9, NELL1, NEUROD1, NEUROG3, NF2, NFATC3, NFIA, NFIB, NFKB1, NHLRC3, NIN, NIPA1, NKAPD1, NKRF, NKX2-2, NMD3, NME4, NMNAT2, NOB1, NOG, NOTCH1, NPAT, NR1H2, NR2E1, NR3C1, NR6A1, NRAS, NRGN, NRIP3, NSUN6, NTRK3, NUCKS1, NUFIP2, NUP54, OGT, ONECUT2, OPTN, OTUD3, P4HA2, PAFAH1B1, PAK3, PALS1, PAPOLA, PARD6B, PARM1, PAX6, PBX3, PCNP, PDCD4, PDCD6IP, PDE12, PDE4D, PDGFA, PDGFRB, PDHX, PDIA6, PDLIM1, PDS5B, PDXP, PDZK1, PEAK1, PELP1, PGRMC1, PGRMC2, PHAF1, PHC3, PHF13, PHF19, PHF2, PHLPP2, PIGB, PINX1, PKD2, PLCB4, PLEKHB1, PLEKHO2, PLPP1, PMAIP1, PMP22, PNMA2, POGK, POGZ, POLQ, POLR1F, POLR3G, POU2F1, POU2F2, PPP1CB, PPP1R12A, PPP1R14C, PPP1R15B, PPP1R9A, PPP3R1, PPP4R1, PPP4R2, PRDM1, PRG4, PRKD3, PRNP, PROM1, PRTG, PSMB1, PSMB5, PSMD7, PTAR1, PTBP1, PTBP2, PTEN, PTGES3, PTP4A1, PTPN4, PTPRK, PURB, PXDN, PXMP2, PXYLP1, RAB12, RAB14, RAB23, RAB34, RAB5A, RAB5B, RAB5C, RABGAP1, RAD21, RAD51AP1, RAN, RAP2A, RAP2C, RAPGEFL1, RARA, RASSF1, RASSF3, RASSF8, RAVER1, RBBP8, RBFOX2, RBM12, RBM26, RCC2, RCOR1, RDH11, REEP4, REEP5, RELCH, REST, RHD, RHOV, RIDA, RMND5A, RNF11, RNF138, RNF146, RNF34, RNF44, RO60, ROBO1, ROS1, RPE, RPRD1A, RSRP1, RTL8A, RUNX1, S100B, S1PR4, SACM1L, SAMD4B, SAR1A, SAT1, SCCPDH, SDC1, SDHAF2, SEC23IP, SELENOP, SERAC1, SERTAD2, SERTAD3, SF3B6, SFMBT1, SH3BGRL2, SH3BP4, SH3PXD2A, SHOC2, SIN3A, SIRT1, SKIDA1, SLC10A3, SLC16A1, SLC16A9, SLC1A5, SLC22A3, SLC22A5, SLC23A2, SLC25A30, SLC27A4, SLC2A5, SLC30A4, SLC35E2B, SLC36A1, SLC38A2, SLC39A14, SLC40A1, SLC5A3, SLC66A3, SLC71A1, SLC7A2, SLC7A5, SLFN11, SMAD2, SMAD4, SMARCA1, SMARCA2, SMARCD2, SMARCE1, SNAI2, SNAP47, SNAPC3, SNIP1, SNRPD1, SNX15, SNX16, SNX7, SOAT1, SOCS2, SOCS5, SON, SOX2, SOX4, SPAG9, SPART, SPATA18, SPI1, SPMIP4, SPON2, SPOPL, SPPL3, SPTBN1, SPTY2D1, SREBF2, SRF, SRPK1, SRPK2, SRSF11, SRSF2, SRSF5, ST6GALNAC3, ST6GALNAC6, STAG2, STAT3, STAT6, STK17B, STK3, STK38, STK38L, STK4, STMN1, STYX, SUCO, SUMF2, SUPT7L, SYAP1, SYK, SYNE1, SYNE2, SYNGR2, SYPL1, SZRD1, TAGLN, TANC2, TBC1D20, TBC1D9, TBPL1, TC2N, TCEAL8, TCL1B, TCP1, TENM1, TENT5A, TESK2, TFRC, TGFBR2, TGIF2, THBS1, THRA, TIAL1, TLL2, TLNRD1, TLR2, TLR4, TM9SF3, TMED2, TMED5, TMED7, TMEM109, TMEM168, TMEM200B, TMEM230, TMEM245, TMEM248, TMEM268, TMEM35B, TMPO, TMUB2, TNFAIP3, TNFRSF9, TNFSF11, TNPO2, TNRC6A, TNRC6B, TOR1AIP1, TP53, TP73, TPD52, TRA2B, TRIB2, TRIB3, TRIM2, TRIOBP, TRPM3, TRPM7, TRRAP, TSC22D2, TSC22D3, TSC22D4, TSG101, TSHZ3, TSPAN12, TSSK6, TTC7B, TULP4, U2AF1, UBE2D1, UBE2G1, UBE2W, UBE2Z, UBE3C, UBL5, UBTD2, UBXN2A, UFM1, UGDH, UHMK1, UNC5C, USO1, USP1, USP3, VAPB, VASH2, VEGFA, VGLL4, VIM, VKORC1L1, VLDLR, VMA21, VPS4A, VPS4B, WASF2, WDR82, WEE1, WNT5A, WNT6, WNT8A, XBP1, XIAP, XRN2, XYLT2, YTHDF1, ZBED3, ZBTB10, ZBTB21, ZBTB38, ZBTB4, ZBTB47, ZBTB9, ZC3H7B, ZDHHC9, ZFAND5, ZFHX4, ZFP36L1, ZFP91, ZFYVE26, ZHX1, ZHX3, ZNF236, ZNF280B, ZNF282, ZNF33A, ZNF362, ZNF367, ZNF385B, ZNF398, ZNF407, ZNF460, ZNF507, ZNF664, ZNF704, ZNF708, ZNF711, ZSCAN25
Column: pone.0091894.s007.xls-Sheet1-Table_S6_Validated_target_genes_of_ER-α-regulating_miRNAs
Caption: miRecords and miRWalk, we retrieved 7099 validated target genes of ER-α-regulating miRNAs (Figure 2A, **Table S6**)  Validated target genes of ER-α-regulating miRNAs. (XLS)  Click here for additional data file

Genes (816): AAGAB, ABCD3, ABHD3, ABRACL, ACAP2, ACAT1, ACOT12, ACSL3, ADAM10, ADAM17, ADGRG2, ADRB2, AFF1, AGAP1, AGAP2, AGO3, AICDA, AIRIM, AKAP12, AKAP19, ALDH3A1, ALDOA, ALMS1, ALPL, ALS2, AMACR, ANKRD1, ANKS1A, ANO3, ANP32A, AP3M1, APAF1, APCS, API5, APOE, ARF4, ARFGEF1, ARHGAP21, ARHGEF12, ARID4A, ARL2BP, ARSF, ASAP2, ASB8, ASCL1, ASPNAT, ASRGL1, ATG2B, ATG5, ATG7, ATP11B, ATP2B4, ATP5PF, ATP6V0A1, ATP6V0B, ATP6V0E1, ATP6V1G2, ATP8A1, ATR, ATRX, B2M, BAZ1B, BBC3, BCAN, BCAT1, BCL10, BDH2, BDP1, BEX4, BICRA, BIN3, BIRC2, BMP7, BMPR1A, BMPR1B, BMX, BOC, BOD1L1, BPGM, BRK1, BRPF3, BTK, C1QBP, C1QTNF9, C1orf159, C2CD5, C3orf70, C8A, CA3, CACNA1C, CAP1, CAPNS1, CARNMT1, CARS1, CCDC14, CCDC43, CCDC47, CCDC73, CCDC88A, CCDC88B, CCL20, CCL8, CCPG1, CCR1, CCT2, CCT5, CD33, CDA, CDC73, CDH11, CDIN1, CDK2AP1, CDK8, CDR2, CENPV, CEP152, CEP70, CEP97, CFTR, CHKA, CHL1, CHPT1, CHRFAM7A, CISD3, CKAP4, CLCN5, CLEC4G, CNN1, COBLL1, COG2, COL27A1, COPS6, CORO2A, COX6B1, COXFA4, CPS1, CPSF2, CPSF6, CREB3, CRLF3, CRLS1, CRTC1, CSNK1A1, CST5, CSTF2T, CTSC, CUL1, CUL3, CWC22, CXCL3, CYFIP1, CYP27A1, CYP2R1, CYP4V2, DAAM1, DALRD3, DAXX, DCAF10, DCST1, DCTN6, DCUN1D4, DDR2, DDT, DDX1, DDX46, DEGS1, DENND10, DENND5A, DENND6A, DEPDC1, DES, DESI1, DFFB, DIDO1, DIRAS3, DISP2, DLG1, DLG5, DLL3, DMD, DNAAF9, DNAJA1, DNAJC2, DNAJC7, DOCK5, DOCK7, DOK4, DOP1A, DPT, DPY19L4, DRC9, DSE, DTX3L, DUSP10, DUSP6, DUSP9, DVL2, DYNLRB1, EBPL, ECI2, EDIL3, EEA1, EEF2, EEIG1, EFTUD2, EGFL8, EGR1, EIF2AK1, EIF2AK2, EIF4EBP2, ELAVL4, ELL2, ELOVL1, ELOVL7, EML6, ENO2, ENPP3, EPAS1, EPHB6, EPM2A, ERCC4, ERH, ERP44, ESR1, ESR2, EXT1, F8, FABP4, FAM47B, FAS, FAXDC2, FBXL17, FBXL2, FBXO22, FCER2, FERMT2, FERRY3, FILIP1L, FKBP10, FKBP1A, FKBP5, FMOD, FOLR1, FPGT, FPR2, FRA10AC1, FSIP1, FXYD6, FZD3, GABARAPL2, GADD45G, GALNT1, GCLM, GCNT1, GFI1, GK5, GLCCI1, GLG1, GLMN, GNAQ, GNE, GOLIM4, GOLPH3, GPD1L, GPD2, GPR83, GPRASP3, GRINA, GSTM2, GTF2A1, GTF2I, GUCY1A1, GULP1, GXYLT2, H1-0, HAPLN1, HCN2, HECTD1, HERC3, HERPUD2, HEY1, HK2, HLA-DRA, HMGA1, HMGB3, HNF1A, HNRNPA0, HNRNPD, HNRNPH1, HNRNPH2, HNRNPK, HOMER2, HOOK1, HOXA7, HOXB4, HOXB5, HOXC10, HOXD10, HP1BP3, HPS1, HPS5, HRAS, HS3ST3B1, HSD17B3, HSH2D, HSP90AA1, HSPA13, HSPA8, IARS1, IARS2, ICAM1, IDNK, IFIT1, IFNAR1, IFT38, IGDCC4, IGFBP7, IL11, IL13, IL17C, IL17F, IL17RA, IL1A, ILF2, IMPACT, IRF9, ISCU, ITIH4, ITSN2, JADE1, JAK3, JPH1, KAT6A, KBTBD3, KBTBD7, KCNN4, KCTD11, KCTD3, KIF1A, KIFAP3, KIR3DL1, KLF2, KLHL12, KLHL27, KLHL3, KLHL8, KMT2A, KNL1, KPNA5, KREMEN1, KRT15, KRT5, KRT8, LAMP1, LARS1, LATS1, LFNG, LGR4, LILRB4, LIMCH1, LIMD2, LIMS1, LMAN1, LMBR1, LMX1A, LNPK, LONRF2, LPA, LPIN1, LRPPRC, LRRC57, LRRC59, LRRN3, LYPD5, LYPLA2, LYRM7, MALT1, MAP2, MAP3K10, MAP3K19, MAP3K2, MAP3K5, MAP4K1, MAPK7, MCAT, MDFIC, MDH2, MEA1, MED10, MED4, MEF2A, MEGF9, MEOX2, METTL2A, MEX3A, MFAP3, MGA, MGAT4B, MIA, MIEF1, MINDY2, MIPOL1, MIXL1, MKRN1, MLYCD, MMP1, MMP12, MMP16, MMP3, MOB1B, MON2, MOXD1, MRAP2, MRPS12, MSC, MTMR14, MUC4, MYDGF, MYF5, MYL12A, MZT1, NAAA, NAIP, NCOA1, NCSTN, NDE1, NDST1, NDUFAF3, NEK1, NEK7, NGF, NHLH1, NHS, NHSL1, NIPBL, NIPSNAP1, NKTR, NLGN3, NLRP1, NODAL, NONO, NOP9, NOTCH3, NPY, NQO1, NR4A1, NRXN1, NTF3, NTS, NUDT12, NUDT19, NUFIP1, NUP133, NUP50, NXT2, OAS1, ODC1, OLIG2, OLR1, OPRM1, OR11A1, OSBPL1A, OSER1, OTUD1, OTUD6B, OTX2, OXER1, OXNAD1, PABPN1, PAH, PANK2, PARG, PARP9, PBRM1, PBX1, PCID2, PCMT1, PDC, PDE6D, PDGFC, PDGFD, PDLIM3, PDZD2, PER1, PFKFB2, PGAP1, PGD, PGM2, PHF20, PHF20L1, PHIP, PHOX2A, PHTF1, PI4KB, PIGF, PIGN, PIGX, PIK3C2A, PIK3IP1, PIP4K2A, PITX3, PLA2G4C, PLAT, PLCL2, PLD1, PLOD3, PLS3, PLXDC2, PNCK, PNPO, PNPT1, PNRC1, POLD3, POLR1D, POLR3B, POU3F2, PPFIA4, PPP1R2, PPP2CB, PPP2R3C, PPP4R3A, PRICKLE2, PRKAR2B, PRLR, PROX1, PRPS1, PRRG4, PRUNE1, PSME4, PTCHD1, PTCRA, PTGER4, PTGFR, PTGR3, PTPDC1, PTPN14, PTPN22, PTPN3, PTPRD, PTPRF, PTPRZ1, PTX3, R3HDM1, RAB28, RAB29, RAB3D, RAB6A, RAB6C, RABEP2, RAD1, RAD9A, RALGPS2, RAPGEF1, RAPGEF6, RASD1, RASEF, RASGRP1, RASGRP3, RASSF6, RASSF9, RBM22, RBM27, RBPJ, RC3H2, REEP1, RESF1, REV1, RFC1, RFX5, RFX7, RHEB, RHOBTB3, RHOF, RHOQ, RIOX2, RMDN3, RNF103, RNF123, RNF20, RNF26, RNF4, ROPN1L, RPGR, RPS14, RPS6KA3, RPS7, RPUSD2, RSPRY1, RTL8C, RTN2, RUFY3, S100A9, SAA4, SAGE1, SALL3, SAMD4A, SARAF, SCAF11, SCLY, SCYL2, SCYL3, SEC61B, SELE, SEMA3C, SEMA5A, SEMA6D, SENP6, SERPINI1, SFSWAP, SFT2D1, SFT2D2, SGCB, SH3BGRL, SH3D19, SHANK2, SHANK3, SHTN1, SIPA1L3, SIX3, SIX6, SKA2, SKIC8, SLC10A7, SLC16A10, SLC17A5, SLC25A10, SLC25A42, SLC31A1, SLC35A3, SLC35B4, SLC4A1AP, SLC66A1, SLC7A6, SLCO2A1, SLITRK2, SMAD1, SMARCAD1, SMC3, SMC5, SMCHD1, SMTN, SNPH, SNRNP48, SNX13, SNX30, SNX4, SNX6, SOX18, SPAG11B, SPATS2, SPG11, SPRED2, SPTLC3, SRFBP1, SRM, SRPRB, SRRT, ST6GAL1, ST8SIA4, STAM, STARD13, STAT2, STC1, STIP1, STK36, STK40, STRADB, STX3, STXBP5, STYK1, SUDS3, SUGP1, SUGT1, SYT14, SYT9, TAAR6, TAB2, TAF1, TAF5, TAGLN2, TASOR, TBX18, TBX4, TCEAL1, TCF20, TEK, TFB1M, TGFA, TGFBRAP1, THY1, TIAM1, TICAM1, TIMM23, TIMP2, TLCD4, TLE3, TMED3, TMEM11, TMEM132B, TMEM135, TMEM143, TMEM170A, TMEM184C, TMEM259, TMEM43, TMPRSS11A, TMPRSS2, TMX3, TMX4, TNC, TNFRSF11B, TNIP1, TNMD, TNNI3, TNRC6C, TNS3, TOR1AIP2, TOR3A, TP53BP2, TP53INP2, TPBG, TPR, TPRG1L, TRAPPC2, TRIM11, TRIM21, TRIM31, TRIM38, TRIM71, TRPV1, TSC1, TSC2, TSHR, TSPAN6, TSPYL1, TSTD2, TTF1, TTL, TUBGCP5, TUSC1, TYK2, U2AF2, UBE2D3, UBE2J1, UBE3B, UBR3, UBXN4, UCP1, UGGT1, UGT3A1, UNC119B, UNC50, UQCRFS1, USP34, UTP11, UTP14C, UTP25, VASN, VCAM1, VEGFC, VKORC1, VPS13A, VPS37D, VPS41, WDR47, WDR6, WDR7, WFS1, WNK3, WNT16, WNT2, WWC1, WWC2, XKR3, XKR9, YTHDC2, YY1AP1, ZBED8L, ZBTB16, ZBTB24, ZDHHC11, ZKSCAN8, ZNF12, ZNF25, ZNF286A, ZNF292, ZNF326, ZNF350, ZNF354B, ZNF426, ZNF501, ZNF516, ZNF518A, ZNF532, ZNF558, ZNF562, ZNF571, ZNF583, ZNF585B, ZNF587, ZNF592, ZNF594, ZNF609, ZNF614, ZNF667, ZNF688, ZNF700, ZNF763, ZNF792, ZNF805, ZNF830, ZNG1B, ZSCAN12, ZSCAN22, ZSWIM6, ZYG11B
Column: pone.0091894.s007.xls-Sheet1-Unnamed_1

Genes (828): A4GALT, AAMP, ABHD8, ABI2, ABRAXAS1, ABRAXAS2, ACACA, ACD, ACOT7, ACTB, ACTN1, ACVR1, ADCY9, ADNP2, ADRM1, AFP, AFTPH, AGFG1, AK2, AK3, AKAP7, AKR1C2, ALDH5A1, ALG1, ALG5, ALOX5, ALOX5AP, ANAPC11, ANKRD36B, ANPEP, ANXA6, AP5M1, APCDD1, APEX1, APLP2, APOBEC3B, APOLD1, APPL2, AREL1, ARFGAP3, ARHGAP19, ARHGAP35, ARHGAP44, ARHGEF18, ARHGEF7, ARID2, ARID3A, ARID5B, ARK2C, ARL5B, ARMCX3, ARPC5L, ASB6, ASPRV1, ASXL1, ATAD3A, ATE1, ATMIN, ATOH8, ATP1B3, ATP5F1B, ATP5PO, ATP6V1C1, ATP6V1F, B3GALNT1, BAALC, BAIAP2, BANP, BARD1, BARHL1, BCL2L1, BCL2L12, BECN1, BEX1, BLM, BLTP2, BMAL1, BMAL2, BMPER, BNIP3L, BRAF, BRAP, BTBD10, BUB1B, C10orf88, C1QTNF2, C1orf198, C2orf69, C5, CALM2, CAMK2G, CANX, CAPN12, CBLB, CBX3, CCDC149, CCDC32, CCDC59, CCDC77, CCNA2, CCNC, CCP110, CCT3, CD19, CD55, CD68, CD9, CDC37, CDC42EP4, CDC6, CDCA2, CDH17, CDK1, CDR2L, CDT1, CEBPG, CELSR2, CENPB, CENPO, CENPU, CEP41, CEP44, CEP57L1, CEPT1, CETN2, CFAP97, CFD, CHAC2, CHAF1B, CHCHD1, CHCHD10, CHD4, CHD8, CHDH, CHTF18, CIRBP, CITED2, CKAP2, CKAP2L, CLN8, CMTM3, CMTM4, CNDP2, CNOT12, CNOT7, COL11A2, COMMD9, COP1, COPRS, COPS3, COTL1, COX7B, CPOX, CPPED1, CRYBG2, CSNK1G3, CSTF3, CTDSP2, CTNNA1, CTTNBP2, CUL2, CWC27, CYCS, CYP20A1, CYTH1, DAG1, DAGLB, DARS1, DAZAP1, DBN1, DBP, DCAF4, DCAF7, DCUN1D5, DCXR, DDB1, DDX4, DDX42, DEDD, DENND4C, DESI1, DGCR2, DHCR24, DHFR, DHX15, DIAPH3, DIXDC1, DLAT, DLX1, DMRT3, DND1, DSCC1, DSN1, DST, DUS1L, E2F6, EDRF1, EFHD1, EFS, EGLN1, EIF2S3, EIF3I, EIF4B, EIF4G3, EIF4H, ELMO2, EMC10, ENDOD1, ENOPH1, ENOX2, EPC1, EPCAM, EPDR1, EPOR, EPPK1, ERBB3, ERFE, ERG, ERRFI1, ESPL1, ETS2, EXO1, EXOSC3, EXOSC8, FAM111A, FAM13B, FAM234A, FANCA, FANCD2, FANCE, FANCI, FANCM, FAT3, FAU, FBXO33, FBXO34, FBXO9, FHIP1B, FHL1, FIGNL1, FIRRM, FKBP7, FLCN, FNDC4, FNTB, FOS, FOSB, FOXA1, FOXD1, FOXQ1, FRZB, FTO, FYTTD1, FZD4, GADD45B, GALNT4, GATA1, GBA2, GBF1, GCC2, GEMIN7, GGA2, GGNBP2, GIMAP2, GINS2, GINS3, GJB2, GLE1, GLIPR1, GLS, GLUL, GLYR1, GMDS, GNL3L, GNPAT, GOLGA4, GPATCH11, GPC3, GPI, GPRIN3, GRIN1, GRIN3A, GRM3, GRPEL2, GTF2B, GTF2E1, GTF2IRD1, GTF3C2, GUCD1, GYG2, GYPA, H2AX, H2AZ2, HACD2, HASPIN, HAUS5, HAUS8, HBQ1, HCCS, HCFC1, HEATR6, HHAT, HIC2, HIF1AN, HIRA, HIVEP2, HLTF, HMGB1, HMGXB4, HNRNPA3, HNRNPK, HNRNPL, HOXA1, HOXA11, HOXA4, HS6ST2, HSBP1, HSP90AB1, HSPA5, HYOU1, IER3IP1, IKBIP, IKBKE, IL2, INAVA, ING5, INPPL1, IP6K2, IQCB1, ISCA2, ITGA2B, ITGAM, ITPKA, JADE2, KANK2, KANSL1, KBTBD11, KCMF1, KCNH8, KCNJ14, KCNK1, KCNK5, KCNMA1, KCTD20, KDELR2, KDM5A, KDM5B, KDR, KHNYN, KIAA0408, KIF15, KIF22, KIFC1, KLHL18, KLHL2, KLHL23, KLK3, KNTC1, KPNA4, KRT19, L3MBTL3, LAMTOR3, LANCL2, LENG1, LENG9, LGALS3, LGALSL, LIMD1, LIPA, LLGL1, LMBR1L, LMO4, LOXL1, LRCH2, LRR1, LRRC8A, LRRC8B, LSM12, LSM14A, LYN, MAF, MAFB, MAK16, MALSU1, MAN1A1, MAP7D3, MAPRE2, MARCHF3, MARCKSL1, MARK2, MAS1, MB21D2, MBD2, MBD4, MBD6, MBOAT1, MCCC2, MCM10, MCM8, MEAF6, MED15, MED16, MED20, MED24, MED26, MELK, METTL4, MFSD6, MIEN1, MIF, MIMS1, MIS18A, MIX23, MKRN2, MND1, MPHOSPH10, MPHOSPH6, MPPE1, MPST, MRGBP, MRGPRX3, MRPL15, MRPL4, MRPL40, MRPL42, MRPS22, MRPS24, MRPS25, MRPS9, MSANTD3, MSH6, MT4, MTF2, MTFR2, MTHFD1, MTMR12, MTRFR, MTSS1, MXD4, MYCBP, MYOD1, NAA30, NAGA, NARF, NCAM1, NCAPD2, NCAPH, NCAPH2, NCOA4, NDC80, NDUFC2, NEDD4L, NEK6, NENF, NFE2, NFE2L3, NFKB2, NFKBIA, NFXL1, NGRN, NHEJ1, NHLRC2, NIPSNAP2, NIT1, NKD1, NLK, NLRP3, NME1, NMU, NOL3, NOP14, NOP56, NOSIP, NOTUM, NOX1, NPHS2, NPPC, NR1I2, NR2C2AP, NRP1, NSA2, NSD2, NSD3, NSDHL, NSG1, NT5DC3, NTAQ1, NTN4, NTRK1, NUBPL, NUCB1, NUDT21, NUP58, NUSAP1, OARD1, OGFR, ORC6, ORMDL2, OTX1, PABPC4, PACSIN3, PAGR1, PAK4, PAQR3, PARP1, PARP16, PAWR, PAXBP1, PAXX, PCGF5, PCGF6, PCK2, PCMTD2, PCYOX1L, PDLIM5, PDPK1, PDXDC1, PDXK, PDZD8, PELI1, PER2, PEX11B, PFDN2, PHETA2, PHF3, PHLPP1, PHOSPHO2, PI3, PIAS1, PIK3R3, PIWIL1, PKN3, PKNOX1, PLAU, PLEK2, PM20D2, PML, PNRC2, POLE, POLE2, POLR2C, PPA2, PPFIA1, PPIA, PPM1F, PPP1R13L, PPP3CA, PRAP1, PRB1, PRCP, PRDM4, PRDX6, PREPL, PRKAA2, PRKCE, PRMT2IP, PROC, PRP4K, PRPF40B, PRRC1, PSIP1, PSMC3IP, PSMD1, PSMD9, PSME3, PSRC1, PTGES2, PTK2, PTPN11, PTPN23, PUM3, PYGO2, RAB1B, RAB2A, RAB35, RAB4A, RAC2, RACGAP1, RAD51, RAI1, RASA1, RBBP5, RBM8A, RCC1, RCE1, RECQL4, REL, RET, RFC3, RFC4, RFC5, RFLNB, RFX4, RFXANK, RGL2, RGMA, RGS4, RHOG, RHOT2, RIT2, RNASEH2C, RNF167, RNF8, RNMT, RP2, RPA2, RPL38, RPL7L1, RPLP0, RPRD1B, RPS27L, RRAGD, RREB1, RRP12, RRP15, RSF1, RSL1D1, RTCA, RTEL1, RTKN2, RUSC1, RXRA, S100A14, S100A16, SAMD5, SAP30L, SEC11A, SEC22C, SEC23B, SEC24D, SEC31A, SENP2, SENP5, SEPHS1, SEPHS2, SERGEF, SESN3, SESTD1, SF1, SFXN2, SGO1, SGPL1, SH3BP5, SH3GLB2, SHMT1, SHMT2, SIAH2, SIGMAR1, SKA1, SKP2, SLC1A1, SLC24A4, SLC25A15, SLC29A4, SLC2A1, SLC30A6, SLC44A1, SLC49A4, SLC52A2, SLC5A6, SLC8A1, SLF2, SLITRK1, SLK, SMARCD1, SMCO4, SNAPIN, SNF8, SNRPD3, SNX3, SNX5, SPIN1, SPRING1, SPTLC1, SPTSSA, SRC, SRCIN1, SRGAP2, SRR, SRRT, SRSF4, SRSF7, SS18L1, SS18L2, SSR2, SSX2IP, ST3GAL4, STAMBP, STIMATE, STRBP, STX6, SULF2, SULT2A1, SUMO3, SUN2, SUPT16H, SYF2, SYNGAP1, TAB3, TACC1, TACC3, TAF10, TAF15, TAF2, TARDBP, TAX1BP1, TBC1D1, TBL1X, TCEA3, TCEAL4, TCERG1, TDRP, TECR, TEDC2, TERT, TESC, TFAM, TGFBR3, THAP5, THOP1, TICRR, TIMM17A, TIMM50, TLCD3A, TM7SF2, TM9SF2, TM9SF3, TM9SF4, TMC8, TMCO1, TMEFF1, TMEM123, TMEM164, TMEM182, TMEM201, TMEM204, TMEM209, TMEM33, TMEM60, TMEM65, TMEM94, TMTC1, TMTC4, TMX1, TNFAIP1, TNIP2, TNK2, TOLLIP, TOMM22, TOMM34, TOP2A, TOX4, TP53RK, TRIM26, TRIM4, TRIM59, TRIP13, TTC9C, TTF2, TUBA1B, TUBB3, TUBGCP2, TWIST1, TXNDC12, TYW3, UBD, UBE2H, UBE2M, UBE2R2, UBE3A, UBOX5, UBR7, UBXN7, UNG, UQCC1, UQCRQ, URM1, USF2, USP10, USP24, USP39, UTP4, UXS1, VAMP8, VAPA, VASP, VAV3, VCPKMT, VEGFA, VRK1, WDR33, WDR37, WDR5, WDR62, WDTC1, WWTR1, XPO1, XPO5, YME1L1, YWHAG, YWHAZ, ZBTB8A, ZCCHC14, ZDHHC3, ZFPM1, ZFYVE16, ZIC3, ZMAT2, ZMYM2, ZMYND19, ZNF248, ZNF267, ZNF317, ZNF346, ZNF365, ZNF383, ZNF395, ZNF428, ZNF567, ZNF608, ZNF697, ZNF701, ZNF813, ZNF823, ZNRF1, ZRANB2, ZXDA, ZXDC
Column: pone.0091894.s007.xls-Sheet1-Unnamed_2

Genes (549): AAR2, ABCB1, ABCE1, ABHD17B, ABITRAM, ACE, ACLY, ACSL1, ACSL4, ACSS1, ADAM12, ADARB1, ADCY3, ADNP, ADO, ADORA2B, AFAP1L2, AGTR2, AHNAK, AIMP2, AKIRIN1, AKR1A1, AKR7A2, AKR7L, ALDH9A1, AMD1, AMER1, AMMECR1, ANG, ANKRD13B, ANKRD28, ANXA4, AOPEP, AP2A1, AP2A2, AP2B1, AP2M1, APEH, APOL2, APRT, ARF3, ARG2, ARGLU1, ARHGAP1, ASAP1, ATP2B1, ATP5MC1, ATP5MC3, ATXN2L, AXL, B3GNT5, B4GALT3, BAG6, BBS9, BCL2, BCL2L13, BCLAF1, BCOR, BEX3, BID, BIRC3, BIRC5, BLMH, BMP1, BRD2, C1QTNF6, C1orf52, CAPG, CAPN1, CAPN15, CAPN7, CAPRIN1, CAPZB, CARF, CASC3, CCAR1, CCND3, CCNK, CCNT1, CCT4, CD276, CD70, CDC20, CDC23, CDC25C, CDC5L, CDH15, CDKN2AIP, CEP128, CFAP126, CFL1, CHERP, CLTB, CMAS, CMPK1, CNOT8, COL1A2, COL3A1, COL4A1, COL5A2, COMMD2, CORO1B, COX10, CPT2, CREBBP, CRYAA, CSF3, CSHL1, CSNK1D, CTNNB1, CTR9, CTTN, CYB5B, CYP1B1, CYP3A4, CYP51A1, DCTPP1, DDOST, DDX10, DDX21, DDX24, DDX56, DEPDC1B, DERL1, DHCR7, DHX38, DMPK, DNAH8, DNAJB11, DNAJB6, DNAJB7, DNAJC8, DNMT3B, DPY19L3, DPYD, DRG1, DTYMK, DYNLT1, ECD, EDC4, EDEM3, EEIG2, EFHD2, EFNA3, EFNB1, EHD1, EIF2S2, EIF4E2, EIF4G1, EIF5, ELN, EMP1, ENO1, ENTREP3, EPB41L2, EPHA2, EPHA5, EPS8L2, ERCC6L, ERI3, ERLIN1, ERLIN2, ESYT2, FAH, FAM110B, FAM171A1, FAM193B, FAM241A, FAM3C, FAM76A, FBN1, FEM1B, FEN1, FGA, FGB, FGG, FHIT, FIGN, FOSL1, FREM2, FYN, GAPVD1, GAS1, GATA3, GCA, GDI1, GFPT1, GID8, GIGYF2, GNB4, GNPDA1, GORASP2, GPN2, GPR39, GPT2, GRIP1, GRM7, GTF3C1, GTF3C3, GXYLT2, GYG1, H1-1, H1-10, H1-2, H1-3, H1-4, H1-5, H2AC1, H2AC11, H2AC12, H2AC13, H2AC14, H2AC15, H2AC16, H2AC17, H2AC18, H2AC19, H2AC20, H2AC21, H2AC25, H2AC4, H2AC6, H2AC7, H2AC8, H2AJ, H2BC1, H2BC11, H2BC17, H2BC21, H2BC26, H2BC3, H3-3A, H3-3B, H3-4, H3C1, H3C10, H3C11, H3C12, H3C13, H3C14, H3C15, H3C2, H3C3, H3C4, H3C6, H3C7, H3C8, H4C1, H4C11, H4C12, H4C13, H4C14, H4C16, H4C2, H4C3, H4C4, H4C5, H4C6, H4C8, H4C9, HBEGF, HDAC1, HDAC2, HDLBP, HELLS, HIBADH, HLA-E, HMGCR, HNF4A, HNRNPUL1, HOXB3, HOXB8, HOXD13, HPRT1, HSD17B10, HSPB6, HSPG2, HUWE1, IFNB1, IGF2BP1, IGF2BP3, IGFBP1, IK, IL1RAP, IL4, IMMT, IMPA1, IMPDH1, IMPDH2, INO80D, IPO5, IRGQ, ISG20L2, ITGAL, JAG1, KCTD15, KDM3A, KDM5B, KDM5C, KDM6B, KIAA1549, KIF11, KIF2A, KIF2C, KIF4A, KIF5B, KITLG, KLC1, KLHDC3, KMT5C, KPNA1, KTN1, LAPTM4B, LDHA, LRRFIP1, LYPD3, LYSMD1, MAGEA12, MAGEA2, MAGEA3, MAGEA6, MAGI1, MAP3K7, MAP3K9, MAX, MCM2, MCM4, MCM5, MCM6, MCM7, MEIS1, MIDEAS, MINPP1, MKI67, MMACHC, MMP14, MMP2, MMP24, MMS19, MORF4L2, MRE11, MRPS14, MRPS26, MSL1, MSTN, MTA2, MTDH, MUC1, MYBL2, MYOF, NANOG, NANOS2, NASP, NAV3, NBR1, NCAPG, NCBP2, NCKIPSD, NDRG1, NELFCD, NID1, NINL, NKIRAS2, NME5, NNT, NOS1, NOS3, NOTCH4, NR2F6, NREP, NSUN5, NT5C2, NT5E, NUCKS1, NUFIP2, NUMB, NUP62, NUP98, OGFOD1, OIP5, OSBP, OTULIN, PAIP2, PAIP2B, PAX7, PBK, PDLIM7, PDX1, PEA15, PEX7, PGC, PHB2, PHF8, PIK3R1, PITHD1, PKMYT1, PKP2, PLCG1, PLEKHF2, PLIN3, PLPBP, PLXNA3, POFUT3, POLD1, POP1, PPARG, PPIG, PPM1G, PPME1, PPP1R13B, PPP6R3, PRPF40A, PRR3, PTMS, PWP2, PYCR1, PYGB, QDPR, R3HDM4, RAB3GAP2, RAB40C, RAE1, RALA, RALB, RBM12, RBM26, RCN1, RDH10, RDH11, RLF, RLIM, RND3, RNF40, RPIA, RPS24, RPUSD4, RRAS, RRM2, RRP1B, RSU1, RTN4, RUBCN, S100A2, SAMD3, SAMTOR, SEC61A1, SELENON, SEPTIN3, SERPINB1, SETD3, SETDB1, SFN, SFXN1, SGTA, SH3BGRL3, SH3RF3, SHQ1, SLC11A1, SLC16A14, SLC1A5, SLC25A25, SLC2A14, SLC2A3, SLC39A7, SLC7A1, SLX4, SMARCA4, SMARCC1, SMARCC2, SNAP23, SNX12, SORT1, SPARC, SPAST, SPIN4, SPTAN1, SPTBN1, SPTLC2, SRP19, SRRM2, SRSF1, SRSF9, SRY, ST14, STAG2, STAT1, STRAP, STX16, SUPT5H, SURF4, SV2A, SYNE2, SYT1, TATDN2, TBL3, TCF3, TCOF1, TET1, TFPI2, TGFB2, TGM2, TGS1, THOC2, TIGAR, TJP2, TM2D3, TMED10, TMEM132D, TMEM62, TMOD2, TNFRSF6B, TNPO3, TOMM40, TPM1, TPX2, TRIM17, TSLIG3B, TSPAN14, TTLL12, TXNDC16, UBAP2, UBE2S, UBP1, UBQLN2, UBR4, UHRF1, ULBP2, USP47, UTP14A, UTP15, VDR, VPS45, WASF1, WASF2, WASHC5, WBP11, WNT1, WWOX, XRCC1, XRN1, YIPF2, YWHAB, ZDBF2, ZFP36, ZFP36L2, ZFR, ZMYM4, ZNF226, ZNF37A
Column: pone.0091894.s007.xls-Sheet1-Unnamed_3

Genes (838): AAMDC, ABCA1, ABCA6, ABCB6, ABCD1, ABCF1, ACAA2, ACADM, ACADS, ACOX2, ACSF2, ACTR5, ADAM18, ADAMTS12, ADAP2, ADGB, ADGRG6, ADI1, ADPGK, ADRA2A, AEN, AGL, AGMAT, AGT, AKAP5, ALG3, ALG9, ALKBH4, ALPI, ALX1, ANO2, ANXA8, ANXA8L1, AOX1, AP3M2, AP5Z1, APPL1, ARFIP2, ARFRP1, ARHGAP44, ARL17B, ARL5A, ARMC1, ARMC7, ARMCX2, ARNT2, ARRB1, ASF1B, ASNS, ASPM, ASTN2, ASXL3, ATAD2B, ATF3, ATP1A1, ATP1A3, ATP2A2, ATP5MJ, ATP6AP2, ATP6V0D1, AUP1, BABAM1, BAG3, BAHD1, BCAT2, BCHE, BLNK, BLVRB, BMP8B, BOLA2, BOLA2B, BORCS6, BRD3, BRDT, BRSK2, BTBD8, BUD31, C11orf16, C1D, C1GALT1C1, C1orf216, C6orf15, C8orf33, CA1, CA11, CA9, CAAP1, CACNA1S, CACNB2, CACNG3, CAPN9, CARD14, CARS2, CASP9, CATSPERB, CBLC, CBLL1, CBY1, CCDC15, CCDC181, CCDC25, CCL27, CCL7, CCN6, CCNI, CD248, CDCA3, CDH5, CDIPT, CDK14, CDK18, CDK19, CDKL2, CEMIP2, CEND1, CHM, CHMP6, CHORDC1, CHST4, CHST7, CLEC2B, CLIC2, CLINT1, CLSTN2, CLTA, CMC2, CNTLN, CNTRL, COL15A1, COL4A2, COL4A4, COL5A1, COMMD3, COPZ2, COX7A2L, CPA1, CPA4, CPB2, CPM, CPN2, CRACD, CRADD, CRELD1, CRYGC, CRYL1, CSGALNACT2, CSPG5, CTNS, CTSV, CTSZ, CXCL13, CXCL6, CXCL9, CXCR6, CXorf38, CYB561D2, CYB5R4, CYP24A1, CYP2D6, CYP2D7, CYP2F1, CYP4A11, CYP4A22, CYP4F11, CYTH1, DCAF16, DCHS2, DCTN3, DDX25, DDX60, DEFA1, DEFA3, DEFB4A, DGAT1, DGKI, DGKZ, DHODH, DIABLO, DIS3, DLGAP4, DMAC2, DNAJA3, DNAJC2, DNAL4, DNMBP, DOCK10, DONSON, DPPA4, DRD3, DSCC1, DUSP21, DUSP7, DUT, DYNC2LI1, DYRK3, EAF2, ECPAS, ECT2, EFNA4, EGR3, EI24, EIF1AY, EIF2B1, EIF4A1, EIF6, ELAVL3, ELF4, ELOVL2, ELP1, EMC6, EMC7, EMP3, ENDOG, ENOSF1, ENTPD7, ERAP2, ERC1, ERCC6L, ERCC8, ETV4, EVI2A, FADS2, FAF1, FAHD2A, FAHD2B, FAM114A2, FAM168B, FAM20B, FAM3A, FANCC, FASLG, FBXL6, FBXO24, FCN2, FDXR, FGF23, FGF9, FHL2, FHL5, FKBP2, FKBP9, FN1, FOLH1, FOLR2, FOXE1, FOXG1, FUT8, GABRA3, GABRB3, GABRE, GADD45GIP1, GAS2, GATA2, GBP2, GCH1, GCNT2, GDI1, GEM, GET3, GFOD2, GHSR, GINS1, GINS4, GJA5, GLRX, GNL3, GNRHR, GP1BB, GPALPP1, GPC4, GPR107, GPR135, GPR17, GPR183, GPR27, GPRC5A, GPX4, GRB7, GREB1, GREB1L, GRIK2, GRM8, GRTP1, GRWD1, GSTA1, GSTP1, GSTT2, GSTT2B, GTF2A2, GTF2IRD2, GTF2IRD2B, GTPBP4, GUF1, GYS1, H2BC12L, H2BC18, H4C14, HAGH, HDAC5, HECA, HECTD3, HEMK2, HEXA, HGD, HMGN5, HNRNPM, HOXC4, HROB, HSD17B11, HSD17B2, HSF4, HSPA12A, HSPB7, ICAM5, ICE1, ID1, IDH2, IDI1, IER5, IFI16, IFI44, IFIH1, IFRD1, IFRD2, IGFBP4, IGHMBP2, IGSF6, IKZF1, IL10RB, IL17RB, IL17RC, IL1R2, IL20RA, IL22RA1, IL33R, IL36RN, IMP3, IMPG1, ING2, INHA, INKA2, INPP5A, INSR, INTS7, ITFG1, ITGB2, ITM2A, JOSD1, KANK2, KCND1, KCNN2, KCTD9, KDM4A, KEAP1, KHDC1, KHK, KIF21B, KIF4A, KIFC3, KLRC1, KLRC2, KLRC4, KRT222, KRT4, KRTAP5-3, KRTAP5-8, LBH, LCAT, LGALSL, LGMN, LHX6, LIAS, LIF, LIG4, LMCD1, LONP1, LRFN3, LRP1B, LRP4, LRRC2, LRRC40, LRRC8E, LSAMP, LUC7L, LY6D, MADD, MAFG, MAGEA9, MAGEA9B, MAGEC3, MANSC1, MAP1LC3C, MARCHF1, MATR3, MB, MBIP, MCM3, MCMBP, MCTP2, MCUB, MCUR1, MDH1, MEAF6, MED22, MED23, MED31, MED9, MEF2C, MEGF8, MEP1A, METRN, METTL16, MGAM, MGP, MGST3, MIA3, MINAR1, MKNK1, MLNR, MLXIP, MME, MMP10, MMP8, MNAT1, MNDA, MPDU1, MRPL18, MRPL22, MRPL58, MRPS15, MRPS17, MRPS18B, MRPS2, MRPS28, MRPS34, MT1HL1, MT1M, MTARC2, MTERF1, MTHFD2, MTX1, MUC7, MVD, MYBPC1, MYEF2, MYT1L, NAA40, NAA50, NAE1, NARS2, NBPF12, NCAM2, NCBP1, NDUFA1, NDUFA13, NDUFB4, NDUFB5, NDUFS7, NDUFS8, NEK9, NFKBIE, NLGN4X, NMRK1, NMRK2, NOC3L, NOP2, NPRL2, NR0B2, NR4A3, NRDC, NRN1, NSMAF, NTSR1, NUBP2, NVL, NYX, ODAM, OFD1, OR10H1, OR10H2, OR10H5, OR1A2, OR2F2, OR2J3, OR2S2, OTC, OTULINL, OXA1L, OXCT1, OXSR1, P2RY6, PACRG, PAF1, PAK6, PANK3, PAQR4, PAQR6, PARP4, PARP6, PCBP3, PCCA, PCCB, PCDHA12, PCDHA13, PCDHA4, PCDHA6, PCDHB8, PCLAF, PCLO, PCNT, PCYOX1, PDE11A, PDGFRL, PDHA2, PDIA5, PDK1, PDSS2, PECAM1, PEX5L, PFDN5, PFKFB3, PHLDA2, PIAS2, PIDD1, PIGA, PIK3CG, PKN1, PLCB2, PLCH2, PLOD2, PLXNC1, PMPCA, PNKP, PNMT, PNOC, PODNL1, PODXL, POGLUT2, POLA1, POLD4, POLG, POLR2F, POLR2G, POLR2H, POMP, POP4, POTEE, POTEF, POTEG, POTEJ, POU2F3, POU4F3, PPP1R14B, PPP1R2B, PPT1, PRDM13, PRICKLE3, PRKN, PRPF40A, PRPS2, PRR14, PRR4, PRR5L, PRRG3, PRY, PSMC1, PSMC4, PSMC6, PSTPIP2, PTCD3, PTPRO, PTRH2, PVALB, QDPR, QPRT, RAB27A, RAB30, RAB32, RAB36, RAB3A, RABGGTA, RABL3, RAD51D, RAD54L, RAD54L2, RAE1, RAI14, RAP1B, RAPGEF4, RASAL2, RASGRF1, RASSF9, RBM12B, RBM19, RBM3, RBM41, RBMY1F, RBMY1J, RCBTB1, RCBTB2, RCN2, RGCC, RGS20, RGS3, RIPK4, RNASE1, RNASEH1, RNASET2, RNF125, RNF187, RNF24, ROGDI, ROM1, RPA3, RPGRIP1, RPL28, RPL39, RPLP1, RPS6KA6, RPS6KB2, RRAGC, RRAS2, RRP15, RRS1, RSAD2, RTCB, RTL10, RYR3, S100A1, S100A2, S100P, SAFB, SAMD14, SAXO6, SCGB1D1, SCGB1D2, SCN2A, SDHAF3, SEC22A, SEC61A2, SEC61G, SELENBP1, SEPTIN7, SERPINB1, SERPINB5, SERPINI2, SF3B2, SH3BP1, SH3GL2, SHISAL1, SHISAL2B, SIRAL2, SIX1, SIX5, SKIL, SLBP, SLC13A4, SLC16A4, SLC1A6, SLC22A13, SLC22A8, SLC25A23, SLC27A6, SLC2A4RG, SLC34A2, SLC35C1, SLC35D2, SLC35F5, SLC38A10, SLC3A2, SLC67A2, SLC6A16, SLC6A9, SLC9D1, SMG6, SMN1, SMN2, SMNDC1, SMPD3, SMPDL3A, SMYD2, SNAPC5, SND1, SNRNP70, SNRPC, SNRPN, SNX2, SOHLH2, SORCS3, SOX5, SPAG1, SPATA6, SPECC1L, SPOUT1, SPRR1A, SPRY1, SRGN, ST8SIA2, STARD5, STARD7, STIL, STK16, STK26, STON1-GTF2A1L, STUB1, SUGCT, SUN1, SUPT3H, SUPT5H, SUSD5, TAC3, TADA3, TAF4B, TAS2R10, TASOR2, TAX1BP3, TBCCD1, TCEAL9, TCN1, TCTA, TCTN2, TESK1, TEX2, TEX30, TFB2M, TFPT, TGFB1I1, TGFBI, TGM1, THAP10, THAP3, THOC7, TIMM10, TIMP1, TK1, TKFC, TLX3, TMC7, TMEM131L, TMEM132A, TMEM156, TMEM165, TMEM187, TMEM208, TMEM74B, TMPRSS11E, TMX4, TNFSF9, TNKS, TNP2, TOP1, TOR1B, TP53I3, TP53TG5, TPCN1, TPD52L2, TPPP, TRAF1, TRAF3, TRAFD1, TRANK1, TRIM13, TRIM22, TRIM44, TRIM58, TRMT11, TRMT2A, TRMT2B, TRPC7, TRPV6, TSEN34, TSFM, TSKU, TSPAN13, TTI2, TUBD1, TUSC3, TXK, TXNDC5, TXNRD1, TYMS, UBB, UBE2K, UBE2V2, UBQLN3, UFSP2, UPF3B, UQCRC2, USB1, USP18, USP6, VAV1, VCP, VIM, VIPAS39, VNN2, VPS33A, VPS54, WASHC4, WDHD1, WDR25, WDR83OS, WDR91, WLS, WRAP73, XDH, XRCC2, YIF1A, ZBED1, ZBTB20, ZBTB25, ZC3H4, ZCCHC8, ZFPM2, ZFY, ZKSCAN3, ZMAT4, ZNF133, ZNF136, ZNF140, ZNF141, ZNF195, ZNF224, ZNF23, ZNF324B, ZNF35, ZNF548, ZNF549, ZNF556, ZNF573, ZNF672, ZNF696, ZNF81, ZNF84, ZNF862, ZNHIT1, ZSCAN16, ZSCAN31
Column: pone.0091894.s007.xls-Sheet1-Unnamed_4

Paper: PMC3948898 (part 1 of 3)
